Paper: PMC12728046
Source: Rummagene, which extracts columns of genes from supplementary tables. Genes are given as human symbols even where the study used another organism, and not in the table's order.

Column: Table2.docx-0-Characteristics
Genes (10): BRCA1, CAPG, CD4, CDKN2A, CFP, IL18RAP, ITK, MMP9, NME1, RARS1
